Paper: PMC7315779
Gene lists read by software from the paper's tables and supplementary files (Rummagene). Names were converted to human gene symbols, whatever the organism studied; row order is not kept.

Column: NIHMS1591489-supplement-3.xls-TableS2_Relatedto_TGN_screen_ra-Construct
Caption: each required for RAB29-dependent co-localization of LRRK2 with the TGN marker TGN46 (Figure 1C; **Table S2**)
Genes (47): ATP5PO, TRAPPC1, HSPA8, TRAPPC2, NDUFAF7, TRMT10C, UQCRB, CSNK1A1, HSPD1, ATP5PD, ECHS1, CALU, LAP3, CAT, ECI2, ATP6V1E1, ARHGEF7, IL1B, GIMAP8, BAG5, ARFGAP1, RAB11FIP2, MAP1LC3A, RAB32, GOLGA4, GAK, KYNU, GOSR2, RAB29, CHGB, PCK2, ABCB7, RAB20, HERPUD1, WIPF1, RCN2, PTCD2, KLC2, PHYH, VPS52, MRPL28, GGA2, ODF2, AHCYL1, LRRK2, NECAP1, FAR1
